Paper: PMC10248086
Source: Rummagene, which extracts columns of genes from supplementary tables. Genes are given as human symbols even where the study used another organism, and not in the table's order.

Column: BLOODA_ADV-2022-008787-mmc7.xlsx-shRNAs-ANKRD28
Caption: Supplemental File 6
Genes (16): CACNB2 CEBPA CREBBP EP300 HOXA1 ID1 ID2 JUNB KLF2 MECOM MGST2 MPO RUNX1 SPI1 SPRY2 XRCC5

Column: BLOODA_ADV-2022-008787-mmc5.xlsx-SPI1-TF
Caption: Supplemental File 4
Genes (44): ABL1 AR BCL6 CEBPA CEBPB CEBPE E2F1 ELF1 EP300 ETS1 ETS2 FLI1 FOSL2 GATA1 GATA2 HDAC1 HIF1A HSF1 IRF1 IRF3 IRF4 IRF8 JUN JUND LEF1 MITF MYB MYC NFKB1 NFKBIA POU2F1 RARA REL RELA RUNX1 SATB1 SIRT1 SP1 SP3 STAT1 STAT2 STAT3 STAT6 YY1

Column: BLOODA_ADV-2022-008787-mmc5.xlsx-CEBPA-TF
Caption: Supplemental File 4
Genes (90): ABL1 AHR APC AR ATF1 ATF2 ATF4 ATF5 BCL6 BRCA1 CEBPB CEBPD CEBPE CREB1 CTCF CTNNB1 DDIT3 E2F1 E2F4 EGR1 EGR2 EP300 ERG ESR1 ETS1 ETS2 EZH2 FOS FOXA1 FOXM1 FOXO1 GATA3 GATA4 GFI1 GLI1 HDAC1 HDAC11 HDAC2 HDAC3 HDAC4 HDAC5 HIC1 HIF1A HNF1A HNF4A HOXA1 IFI16 ING4 IRF1 JUN JUNB JUND LEF1 MYB MYC NCOR2 NF1 NFKB1 NR1I2 OTX2 PARP1 PGR POU2F1 POU2F2 PPARG RB1 REL RELA RUNX1 RXRA SATB1 SIRT1 SMAD4 SP1 SPI1 STAT1 STAT3 STAT4 TBP TBX21 TCF4 TP53 TWIST1 TWIST2 VDR WT1 XBP1 YY1 ZNF300 ZNF382

Column: BLOODA_ADV-2022-008787-mmc5.xlsx-RUNX1-TF
Caption: Supplemental File 4
Genes (74): ABL1 APEX1 AR ARNT ATF2 BCL3 BCL6 BRCA1 CEBPA CREB1 CTCF DNMT1 E2F1 EGR1 EP300 ESR1 ESR2 ETS1 FHL2 FLI1 FOS FOXO3 GATA1 GATA3 GFI1 HDAC1 HDAC2 HDAC3 HDAC4 HDAC9 HIF1A HOXA9 HSF1 IRF9 JUN JUND KLF5 LEF1 MEF2C MYB MYC NFKB1 NFKBIA NKX3-1 NR1H4 NR1I2 NR3C1 PARP1 PAX5 PGR POU2F1 PPARG REL RELA RUNX2 RUNX3 SATB1 SMAD3 SP1 SP3 SPI1 SRF STAT1 STAT3 STAT6 TAL1 TCF4 TNFAIP3 TP53 TWIST1 USF1 WT1 ZFP36 ZNF382

Column: BLOODA_ADV-2022-008787-mmc5.xlsx-MYB-TF
Caption: Supplemental File 4
Genes (62): AR ATF1 CEBPA CEBPE CIITA CREB1 CTCF E2F1 EGR1 EP300 ESR1 ETS1 ETS2 FLI1 FOXA1 GATA1 GATA2 HDAC1 HDAC2 HOXA1 HOXA10 IFI16 IRF1 JUN JUND LEF1 MYBL2 MYC NCOA3 NF1 NFATC1 NFKB1 NR3C1 PAX2 PAX5 PGR POU2F1 PPARG PRDM1 RARA RELA RFX1 RUNX1 RUNX3 SATB1 SIRT1 SMAD4 SP1 SP3 SPI1 STAT3 STAT6 TAL1 TBP TCF3 TCF4 TFAP2A TP53 TWIST1 TWIST2 WT1 YY1
